Source: Rummagene, which extracts columns of genes from supplementary tables. Genes are given as human symbols even where the study used another organism, and not in the table's order.

Genes (8): CD200 CTLA4 IL22 IL27 IL6 SHCBP1 SPP1 VEGFA
Column: life-15-01170.nxml-Table_1-NAME

Paper: PMC12387813
